Source: Rummagene, which extracts columns of genes from supplementary tables. Genes are given as human symbols even where the study used another organism, and not in the table's order.

Genes (21): HES1 DSPP DMP1 TWIST2 ANKH COL1A1 HEY1 TWIST1 RUNX2 DLL3 MSX2 NOTCH2 JAG2 NOTCH3 NOTCH1 DLL1 SPP1 BGLAP JAG1 NOTCH4 DLL4
Column: 41598_2020_70277_MOESM1_ESM.docx-0-Genes
Caption: Total cellular RNA was isolated using Trizol reagent (RiboEx solution, cat. no. 30**1**)  Supplementary information

Paper: PMC7414879
